Paper: PMC12492795
Gene lists read by software from the paper's tables and supplementary files (Rummagene). Names were converted to human gene symbols, whatever the organism studied; row order is not kept.

Column: 12916_2025_4311_MOESM1_ESM.xlsx-S_11-Unnamed_4
Genes (82): AGER AKR1C4 ANGPTL4 ANTXR1 APOB ART4 ATP1B2 AZGP1 B3GNT8 BOC BTN3A1 C1QTNF5 CA11 CALCB CAT CD55 CDON CES1 CFB CFHR4 CHST9 CILP2 CNTN2 COL6A3 CPB1 CRYZ CSGALNACT2 CTRB2 CXCL8 CYB5A CYTL1 DAPK2 DCXR DPP7 EFEMP1 EPHA2 EPHB6 F2 FAM3B FCRL1 FCRL3 FJX1 FLII GCKR GFRAL GLTPD2 GSR GSS HAPLN4 HSPA1L ICOSLG IL12RB1 IL2RB IL7R LRP11 LRP4 MAP1LC3A MARK3 MGAT4C MICA MTHFSD NAAA NTN4 OBP2B PDE4A PDE5A PGP PLG PLXNA1 POFUT3 PRG3 PTPN7 RBP4 RSPO3 SERPINB8 SHBG SPINK7 SPON1 TGFBR3 TNFSF14 TXNDC15 VEGFA

Column: 12916_2025_4311_MOESM1_ESM.xlsx-S_12-Unnamed_2; 12916_2025_4311_MOESM1_ESM.xlsx-S_12-Unnamed_6
Genes (22): APOL3 DNAJB9 FASN FGF18 FUT9 GSR IL6R LUM NPPB NTF3 PCSK1N PRSS22 PTGFRN RGS5 SGK3 SMURF2 STX1A TGFBI TNFRSF8 VCL VWA1 ZNRF3

Column: 12916_2025_4311_MOESM1_ESM.xlsx-S_13-Unnamed_1
Genes (1581): A1BG A4GALT A4GNT AASDHPPT ABHD10 ABLIM3 ABO ACAA1 ACADM ACADSB ACADVL ACAN ACAP2 ACAT1 ACAT2 ACBD7 ACE ACOT13 ACP1 ACP5 ACP6 ACVRL1 ACY1 ACYP2 ADAM22 ADAM23 ADAMTS13 ADAMTS5 ADAMTSL1 ADAMTSL2 ADGRE2 ADGRF5 ADH1A ADH1C ADH4 ADH5 ADH6 ADH7 ADI1 ADIPOQ ADK ADM2 AFM AGER AGFG1 AGRN AGRP AGT AHSG AIF1 AIF1L AK1 AKR1A1 AKR1B1 AKR1C3 AKR1C4 AKR1D1 AKR7A2 AKR7A3 ALAD ALCAM ALDH1A1 ALDH2 ALDH3A1 ALDH3B1 ALDH6A1 ALDOB ALKBH3 ALOX15B AMBP AMIGO2 AMY1A AMY2A AMY2B ANG ANGPT1 ANGPT2 ANGPTL1 ANGPTL3 ANKRD27 ANTXR2 ANXA1 ANXA11 ANXA2 ANXA4 ANXA5 AOC1 AOC2 AP1G2 AP2A2 AP4M1 APCS APLP2 APMAP APOA1 APOA4 APOA5 APOB APOBEC3G APOC1 APOC3 APOE APOF APOH APOL1 APOL3 APOM APP ARF4 ARFIP1 ARG1 ARHGAP25 ARHGEF25 ARL3 ARPC1B ARRB1 ARSB ARSK ART3 ART4 AS3MT ASAH2 ASF1A ASGR1 ASIP ASL ASPH ASPN ASRGL1 ATF6 ATF6B ATOX1 ATP1B2 ATRN ATXN3 AZGP1 B3GAT3 B3GNT2 B3GNT8 B4GALT1 B4GALT2 B4GALT6 B4GALT7 BCAM BCAN BCAT2 BCHE BCL10 BDH2 BDNF BET1L BIN1 BLVRB BMPER BOC BOLA1 BOLA3 BPGM BPHL BPI BPIFA2 BPIFB1 BPNT1 BRD2 BRSK2 BST1 BTC BTD BTN3A1 BTN3A3 BTNL8 C1QC C1QL1 C1QTNF3 C1QTNF5 C1QTNF9 C1R C1RL C1S C1orf198 C2 C3 C4BPA C5 C6 C7 C8G C9 CA1 CA10 CA11 CA13 CA3 CA6 CA8 CACNA2D3 CACYBP CADM1 CALB2 CALCB CALCOCO2 CAMP CAPG CAPN2 CASP3 CAT CBL CBLN1 CBLN4 CBR1 CBR3 CCDC126 CCDC134 CCDC50 CCDC80 CCL11 CCL14 CCL15 CCL16 CCL17 CCL18 CCL19 CCL21 CCL22 CCL23 CCL25 CCL27 CCL28 CCL3 CCL5 CCL7 CCL8 CCM2 CCNH CCS CCT5 CD109 CD14 CD160 CD177 CD200 CD200R1 CD209 CD274 CD300A CD300C CD33 CD36 CD4 CD46 CD48 CD55 CD58 CD59 CD5L CD68 CD7 CD72 CD86 CD8A CDCP1 CDH17 CDH5 CDHR5 CDKN1B CDNF CDON CEACAM8 CEL CELA2A CETN3 CFB CFD CFH CFHR1 CFHR2 CFHR3 CFHR4 CFHR5 CFI CFL2 CHAD CHGA CHI3L1 CHI3L2 CHIT1 CHKB CHL1 CHMP2B CHRDL2 CHST11 CHST12 CHST15 CHST4 CHST9 CILP2 CINP CKMT1A CKMT2 CLEC11A CLEC12A CLEC1B CLEC3B CLEC4C CLEC4G CLIC5 CLMP CLN5 CLPS CLSTN1 CLSTN2 CMBL CMPK1 CNDP1 CNN1 CNP CNPY3 CNRIP1 CNTFR CNTN1 CNTN2 CNTN4 CNTN5 CNTNAP2 COCH COL10A1 COL11A2 COL15A1 COL18A1 COL2A1 COL3A1 COL6A1 COL6A2 COL6A3 COL9A1 COLEC11 COLEC12 COLGALT1 COMP COMT CP CPA4 CPB1 CPB2 CPM CPN2 CPNE1 CPOX CPQ CPXM1 CPZ CR1 CR2 CRABP2 CRADD CRAT CREB3L4 CREG1 CRELD1 CRH CRHBP CRISP2 CRISPLD2 CRLF1 CRNN CROT CRP CRTAC1 CRTAM CRYBB1 CRYGD CRYZ CSF1R CSF2RB CSGALNACT2 CSK CSRP1 CST1 CST2 CST3 CST4 CST5 CST6 CST7 CTRB1 CTRB2 CTSB CTSD CTSE CTSF CTSH CTSO CTSS CTSV CTSZ CX3CL1 CXCL1 CXCL10 CXCL11 CXCL12 CXCL16 CXCL5 CXCL6 CXCL9 CYB5A CYB5D2 CYB5R2 CYTL1 DAPK2 DAPP1 DARS2 DBI DBNL DCLK1 DCTD DCTPP1 DCXR DDOST DDT DECR1 DECR2 DEF6 DEFB1 DEFB104A DEFB4A DHX58 DKK1 DKK3 DKKL1 DLK1 DLK2 DLL1 DLL4 DMKN DNAJA4 DNAJB1 DNAJB11 DNAJB12 DNAJB4 DNAJB6 DNAJC10 DNAJC17 DNAJC27 DNAJC30 DNER DPEP1 DPEP2 DPP7 DPT DPY30 DSC2 DSCAM DSG2 DTD1 DTD2 DTX3L DTYMK DUSP28 DUT DYNLL2 EBI3 ECH1 ECI2 ECM1 EDAR EDIL3 EFEMP1 EFNA3 EFNA5 EFNB2 EGF EGFLAM EGFR EGLN1 EHBP1 EIF1AD EIF2B1 ELANE ELMO1 EMILIN3 ENDOU ENG ENGASE ENO2 ENO3 ENPEP ENPP2 ENPP5 ENPP6 ENPP7 ENTPD1 ENTPD5 ENTPD6 EPB41 EPHA1 EPHA10 EPHA2 EPHA4 EPHA5 EPHB1 EPHB2 EPHB4 EPHB6 EPO ERAP1 ERAP2 ERBB3 ERLEC1 ESAM ESD ESM1 ETFA EVA1C EVL F10 F11 F13B F2 F5 F7 FABP1 FABP2 FABP4 FAH FAHD1 FAIM FAM151A FAM171B FAM177A1 FAM20A FAM20B FAM3B FAM3D FAP FAS FASN FBLN1 FBLN5 FBP1 FBP2 FCER2 FCGR2A FCGR2B FCGR3A FCGR3B FCN1 FCN2 FCN3 FCRL1 FCRL3 FCRL4 FCRL6 FCRLB FER FETUB FGF2 FGFBP1 FGFBP3 FGFR1 FGFR3 FGG FGL1 FGL2 FGR FH FHIT FIS1 FJX1 FKBP1B FKBP2 FKBP4 FKBP7 FLII FLRT2 FLRT3 FLT4 FMOD FN1 FOLH1 FOLR2 FOLR3 FOXO3 FRZB FSTL1 FSTL3 FSTL4 FTCD FUT3 FUT5 FUT8 G3BP1 GAA GABARAPL2 GALNT13 GALNT16 GAPDH GAS1 GAS6 GATM GBP1 GBP2 GC GCA GCKR GCLM GDF15 GDI2 GFER GFRA1 GFRA2 GFRAL GGH GGPS1 GHR GIP GKN2 GLB1 GLCE GLIPR1 GLIPR2 GLO1 GLRX GLRX2 GLRX3 GLTPD2 GLUL GM2A GMDS GMPR GMPR2 GNLY GNMT GNPDA1 GNPNAT1 GNPTG GNRH2 GOLM1 GP1BA GP5 GP6 GPC1 GPC5 GPCPD1 GPN1 GPNMB GPT GPX7 GRAMD1C GREM1 GRHPR GRN GSN GSR GSS GSTA1 GSTM1 GSTM3 GSTM4 GSTO1 GSTP1 GSTT2B GSTZ1 GUCA2B GUK1 GUSB GXYLT1 GZMA GZMB GZMK H6PD HABP4 HADH HAGH HAPLN1 HAPLN4 HAVCR1 HAVCR2 HBEGF HBQ1 HBZ HDGF HDHD2 HDHD3 HEBP1 HEXB HEXIM1 HEXIM2 HGD HGF HGFAC HHIP HIBCH HINT1 HK2 HMGCS2 HNRNPAB HOMER2 HP HPCAL1 HPGDS HPSE HRG HS3ST3B1 HS6ST1 HS6ST3 HSD17B14 HSF1 HSP90B1 HSPA13 HSPA1A HSPA1B HSPA1L HSPB1 HSPG2 HTATIP2 HTN3 HTRA1 HYAL1 IBSP ICAM1 ICAM4 ICAM5 ICOSLG IDH1 IDI1 IDI2 IDO1 IDUA IER3 IFI16 IFIT3 IFNAR1 IFNGR1 IFNLR1 IGDCC4 IGF1R IGF2R IGFALS IGFBP1 IGFBP3 IGFBP5 IGFBP6 IGFBP7 IGFLR1 IGLL1 IGLON5 IGSF3 IGSF8 IHH IL10RB IL11RA IL12B IL12RB1 IL15RA IL16 IL17RA IL17RD IL18R1 IL18RAP IL1R1 IL1R2 IL1RAP IL1RN IL20RA IL22 IL22RA2 IL27RA IL2RA IL2RB IL33R IL36R IL5RA IL6R IL6ST IL7R IL9 INHBA INHBB INHBC INPP5B INSL5 INSR IRAK4 IRF3 ISG15 ISLR2 ISOC1 ITGA2 ITIH1 ITIH2 ITIH3 ITIH4 ITIH5 ITLN1 ITPA ITPKA IVD JUND KCNAB2 KDR KIAA1549L KIR2DL3 KIR2DL4 KIRREL2 KIT KL KLB KLC1 KLK10 KLK11 KLK13 KLK14 KLK3 KLK7 KLK8 KLKB1 KNG1 KPNA2 KPNA6 KREMEN1 KRT1 KRT20 KRT5 KYNU LACRT LAG3 LAMC2 LANCL1 LAP3 LBP LCN2 LCP1 LCT LDHB LDHC LDLRAP1 LEAP2 LECT2 LEFTY2 LEPR LGALS2 LGALS3 LGALS3BP LGALS4 LGALS9 LGMN LGR4 LGR5 LHB LIFR LILRA2 LILRA4 LILRA5 LILRA6 LILRB1 LILRB2 LILRB3 LILRB5 LIMA1 LINGO1 LIPN LMAN2 LMAN2L LOXL3 LPO LRIG1 LRIG3 LRP10 LRP11 LRP12 LRP4 LRP8 LRPAP1 LRRC15 LRRC32 LRRC4C LRRTM2 LRRTM4 LSAMP LTA LTF LUM LY75 LY9 LYPD3 LYPLAL1 LYVE1 LYZ MAGI2 MAN1A2 MAN1C1 MAN2B2 MANBA MANEA MANF MANSC1 MANSC4 MAP1LC3A MAP2K1 MAP3K3 MAPK12 MAPK13 MAPK3 MAPK9 MAPKAPK2 MAPRE1 MAPRE2 MARK3 MASP1 MATN2 MATN3 MATN4 MAX MBL2 MCEE MCF2L MCL1 MDGA1 MDGA2 MDH1 MDK MET METAP1 METTL24 MFAP2 MFAP4 MFGE8 MFNG MGAT2 MGAT4B MGAT4C MGP MIA MICA MICB MIF MINPP1 MLN MMAB MMP1 MMP10 MMP12 MMP13 MMP16 MMP19 MMP2 MMP7 MMP8 MMP9 MPO MPPED2 MPST MRC1 MRC2 MSMB MSMP MSR1 MST1 MTHFD1 MTHFD2 MTHFS MTHFSD MTRF1L MUC16 MUSK MX1 MXRA7 MXRA8 MYBPC1 MYOC MYOM2 MYZAP NAAA NADK NAGK NAGLU NAGPA NANS NAP1L4 NAPG NBL1 NCAM1 NCAM2 NCAN NCF1 NCR1 NCR3 NDE1 NDRG3 NDST1 NEGR1 NEK7 NELL1 NEO1 NFASC NFKB1 NHEJ1 NID1 NID2 NIT2 NLGN1 NLGN2 NMB NME2 NME4 NMRAL1 NMT1 NMT2 NNMT NOG NOTCH1 NOTCH3 NOTUM NPDC1 NPL NPNT NPPA NPPB NPTX1 NPTX2 NPTXR NPW NQO1 NQO2 NRBP1 NRCAM NRP1 NRP2 NRXN3 NSF NSFL1C NT5C NT5C2 NT5C3A NT5DC3 NT5E NT5M NTF3 NTM NTN1 NTN4 NTNG1 NTRK2 NTRK3 NUCB1 NUDCD3 NUDT12 NUDT2 NUDT5 NUDT9 OAF OBP2B OGN OLA1 OLFM1 OLFM2 OLFML3 OLR1 OMD OMG OPCML OSMR OXT P4HB PAICS PAM PARK7 PARP1 PARVA PATE4 PAWR PCBD1 PCBD2 PCDH10 PCDH9 PCNP PCOLCE PCOLCE2 PCSK1 PCSK2 PCSK7 PCSK9 PCYOX1 PDCD1LG2 PDCD5 PDCD6 PDCD6IP PDE4A PDE5A PDGFD PDGFRA PDGFRB PDGFRL PDHX PDIA5 PDK1 PDLIM4 PDXK PEAR1 PEBP1 PECR PELO PENK PEX14 PF4 PF4V1 PFKM PGD PGLS PGLYRP1 PGLYRP2 PGLYRP3 PGM1 PGM2 PGP PHPT1 PI3 PIANP PIGR PIK3CG PILRA PIP PIP4K2A PKDCC PKLR PKP2 PLA2G12B PLA2G2A PLA2G7 PLA2R1 PLAT PLAU PLAUR PLCG1 PLCG2 PLD3 PLEK PLEKHA1 PLEKHA7 PLG PLOD2 PLOD3 PLTP PLXNA1 PLXNA4 PLXNB2 PLXNC1 PLXND1 PMEL PMM1 PMM2 PMVK PNKP PNLIP PNLIPRP1 PNLIPRP2 PNP POFUT1 POFUT3 POGLUT1 POLI POLM POMGNT2 POR POSTN PPA1 PPA2 PPCS PPIC PPID PPIE PPIH PPIL1 PPP1R14A PPP2R5A PPT1 PRCP PRDX1 PRDX6 PREP PRG3 PRKCA PRKCB PROC PROK2 PROS1 PRPSAP1 PRPSAP2 PRSS2 PRSS22 PRSS27 PRSS3 PRSS57 PRSS8 PRTN3 PSAP PSAPL1 PSAT1 PSG3 PSG4 PSG5 PSG7 PSG9 PSMB1 PSMB4 PSMD9 PSME1 PSME2 PTEN PTGDS PTGFRN PTGR1 PTHLH PTK7 PTN PTPN7 PTPN9 PTPRJ PTPRS PTPRU PXDN PYGL PYY PZP QDPR QPCT QPCTL QSOX2 RAB1A RAB22A RAB31 RAB6B RAD23B RALB RAP1GDS1 RARRES1 RARRES2 RBM17 RBP1 RBP4 RBP7 RCN1 RECQL REG1A REG1B REG3A REG3G REG4 RELT REN RET RETN REXO2 RFK RGMA RGMB RGS18 RHOC RIPK2 RMDN1 RNASE1 RNASE2 RNASE3 RNASE4 RNASE6 RNASET2 RNPEP ROBO1 ROBO2 ROR1 ROR2 RPE RPIA RPN1 RPS6KA1 RRM1 RRM2B RSPO1 RSPO3 RSPO4 RTN4IP1 RTN4R RTP4 S100A12 S100A14 S100A16 S100A2 S100A4 S100A6 S100A7 SAA1 SAA2 SAA4 SAR1A SARS2 SAT2 SBDS SCARA5 SCARF1 SCARF2 SCG3 SCGB3A1 SCGN SCIN SCO2 SCUBE1 SCUBE3 SDF2 SDSL SECTM1 SELE SELL SELP SELPLG SEMA3C SEMA3E SEMA3G SEMA4A SEMA4C SEMA4D SEMA5A SEMA6A SEPSECS SERPINA1 SERPINA10 SERPINA11 SERPINA12 SERPINA3 SERPINA4 SERPINA5 SERPINA9 SERPINB1 SERPINB13 SERPINB4 SERPINB5 SERPINB8 SERPIND1 SERPINE1 SERPINE2 SERPINF1 SERPINF2 SERPING1 SERPINH1 SEZ6L SF3B4 SFRP1 SFRP4 SFTA2 SFTPB SFTPD SGK3 SH3BGRL2 SH3BGRL3 SH3BP2 SH3GLB2 SHANK3 SHBG SHH SHMT1 SIGLEC1 SIGLEC12 SIGLEC14 SIGLEC5 SIGLEC6 SIGLEC7 SIGLEC9 SIRPA SIRPB1 SIRPG SLAMF6 SLAMF7 SLIT2 SLITRK1 SLITRK3 SLITRK5 SLITRK6 SLMAP SLPI SMAD1 SMAP1 SMOC1 SMOC2 SMPD1 SMPDL3A SNAP29 SNCA SNPH SNUPN SNX1 SNX8 SOD3 SORCS1 SORD SPARCL1 SPATA20 SPHK1 SPHK2 SPINK1 SPINK2 SPINK4 SPINK5 SPINK6 SPINK7 SPINT1 SPINT2 SPINT3 SPOCK2 SPOCK3 SPON1 SPON2 SPP1 SRA1 SRGN SRI SRL ST13 ST3GAL1 ST3GAL6 ST6GALNAC6 ST8SIA6 STAMBPL1 STARD5 STAT3 STAT6 STC1 STIM1 STX7 STX8 SULT1A3 SULT2A1 SUMO3 SVEP1 SWAP70 SYK TAC1 TAGLN TALDO1 TAPBP TAPBPL TAX1BP3 TBCB TBCE TCEA2 TCL1A TCN1 TCN2 TEC TEK TES TESC TF TFF1 TFF2 TFF3 TFRC TG TGFBI TGFBR3 TGM2 TGM3 TGM4 THBS1 THBS2 THBS3 THBS4 THG1L THSD1 THYN1 TIE1 TIMD4 TIMP2 TIMP3 TIMP4 TINAGL1 TIRAP TLR1 TLR2 TLR3 TMEFF1 TMEM106A TMEM106B TMEM132A TMEM132B TMEM132C TMEM132D TMEM190 TMEM9 TNC TNFAIP3 TNFAIP6 TNFAIP8 TNFRSF11B TNFRSF17 TNFRSF19 TNFRSF1B TNFRSF21 TNFSF12 TNFSF13B TNFSF14 TNFSF15 TNFSF8 TNR TNXB TP53I3 TPI1 TPP1 TPSAB1 TPSB2 TPST1 TPST2 TRDMT1 TREM1 TREM2 TREML1 TREML2 TRIL TRIM3 TRIO TSG101 TSTD1 TTL TWSG1 TXNDC12 TXNDC15 TXNDC5 TXNL4B TYRO3 UAP1 UBASH3B UBE2C UBE2F UBE2N UBLCP1 UBXN2B UCMA UGDH UGT1A1 UGT1A6 ULK3 UNC5B UNC5C UNC5D UPP1 UROD UROS USP15 USP8 UST UXS1 VASN VAT1 VEGFA VEGFC VIM VIT VNN2 VOPP1 VPS26A VTA1 VTN VWA1 VWA2 VWC2 VWF WBP2 WFDC1 WFDC2 WFDC5 WFIKKN1 WFIKKN2 WIF1 WWOX XCL2 XPNPEP1 XRCC4 XXYLT1 YEATS4 YWHAB ZFAND1 ZG16B ZYX

Column: 12916_2025_4311_MOESM1_ESM.xlsx-S_16-Unnamed_1
Genes (1256): ABAT ABCD3 ABCG2 ACAP2 ACAT1 ACBD5 ACTA2 ACTC1 ACTR2 ADAM9 ADGRG2 ADH5 ADNP AEBP2 AEN AFAP1L2 AFG2B AFTPH AGGF1 AGMAT AIRIM AKAP12 AKAP8 AKT2 ALDH1A1 ALS2 ALX1 AMMECR1L AMPH ANGPTL2 ANGPTL5 ANKMY2 ANKRD28 ANKRD46 ANKS1B ANO3 ANP32A ANXA1 ANXA4 AP3M1 APAF1 APH1B APOLD1 APPL1 AQP9 ARF6 ARFGAP3 ARFGEF1 ARFRP1 ARHGAP21 ARHGAP24 ARHGAP31 ARHGEF12 ARHGEF7 ARID4A ARL1 ARL13B ARLN ARMC8 ARMCX1 ARMCX3 ARPC5 ASAP1 ASPN ASRGL1 ASXL2 ATAD2B ATG12 ATMIN ATOH8 ATP11B ATP13A4 ATP23 ATP2B4 ATP6V1C2 ATP7A ATP9B ATPAF1 ATR ATRNL1 ATRX ATXN10 B3GALNT1 B3GALT2 B3GAT2 B3GNT5 BAAT BAHD1 BAZ1B BBS12 BCAP29 BCAT1 BCCIP BCL2 BCL2A1 BCL7A BCLAF1 BCO1 BCORL1 BDH2 BEST3 BHLHE41 BID BIVM BLMH BMP3 BMPR2 BNC1 BNIP2 BOC BOLL BRCA1 BRCA2 BRCC3 BRD2 BRMS1L BSG BTBD3 BTBD7 BTG2 BTN3A3 BUD23 BZW1 C1orf21 C3orf38 C5orf46 C5orf47 C7 C7orf57 C9orf72 CA1 CADM1 CADPS2 CALD1 CALHM5 CAPN2 CAPRIN1 CARD10 CASK CASKIN1 CASP7 CASP8 CASR CASZ1 CATSPERE CBX4 CCDC117 CCDC121 CCDC14 CCDC142 CCDC34 CCDC85A CCDC89 CCK CCL1 CCL20 CCL5 CCNA2 CCND1 CCNG1 CCR1 CCR7 CCT5 CD1A CD276 CD28 CD47 CD53 CD69 CD80 CD83 CDC25A CDH10 CDK19 CDK2AP1 CDK6 CDKN2AIP CDR2 CDS1 CEMIP2 CENPP CENPQ CEP152 CEP290 CEP68 CEP97 CFAP61 CFH CFL2 CFTR CGN CHD7 CHIC1 CHL1 CHST15 CKAP4 CKAP5 CLASP2 CLCN5 CLCN6 CLDN11 CLDN8 CLEC4A CLIC2 CLTRN CNBP CNDP2 CNKSR2 CNOT8 CNTF CNTFR COBLL1 COL13A1 COL4A1 COL4A3 COL5A2 COLEC10 COMMD8 COPS8 CORO2A CPEB3 CRACD CRAMP1 CREBL2 CRY1 CRYBG2 CSNK1A1 CSTB CTAGE4 CTAGE9 CTR9 CTSC CTXN2 CUBN CUL3 CUL4B CXCR4 CXXC1 CYBRD1 CYP21A2 CYP3A43 CYP3A5 CYP4V2 DAND5 DAXX DCAF12 DCAF5 DCAF7 DCAF8 DCN DCP1A DDAH1 DDHD2 DDR2 DDX46 DDX55 DENND10 DERL1 DIPK1C DIRAS2 DIS3L DISC1 DKK2 DLC1 DLG1 DMD DMRTC1 DMTF1 DNAAF9 DNAJB9 DNAJC12 DNAJC16 DNPEP DOCK1 DOCK10 DOCK4 DOCK5 DOCK7 DPY19L2 DSE DTX3L DUSP10 DUSP8 DYNC1LI2 DYNLL2 E2F1 E2F2 EEIG2 EFS EGFR EGLN1 EHD1 EIF2AK3 EIF2S1 EIF4A2 EIF4EBP2 EIF4G2 EIF5 ELAVL4 ELF2 ELL2 ELOVL4 ELOVL7 EML4 ENAH EPHA4 EPHX2 EPM2A EPSTI1 ERBB2 ERBB4 ERICH1 ERLEC1 ERLIN1 ERP44 ESM1 ESYT2 EXOC5 EXPH5 FAABTP FADD FAF1 FAF2 FAM110B FAM120AOS FAM133A FAM13A FAM177B FAM185A FAM20B FAM3C FANCC FANCI FANCM FASLG FASN FBXL17 FBXL2 FBXL22 FBXL5 FBXO11 FBXO3 FBXO4 FBXO44 FDX1 FERMT2 FGGY FGL2 FHDC1 FHL1 FIGN FKBP5 FLOT2 FMO2 FMOD FN1 FNBP1 FNBP4 FNIP2 FOXN3 FOXO1 FRMD3 FRS2 FRY FTCD FUBP1 FUBP3 FYCO1 FYRD1 FZD1 FZD6 G2E3 GABPA GABRG2 GAGE1 GALNT10 GALNT12 GAPT GART GATAD2B GATD3 GCC2 GCLM GCNT2 GCNT4 GDA GDNF GIMAP4 GIMAP6 GINS1 GIPC2 GLCCI1 GLDN GLG1 GLIS2 GNAI3 GNAQ GNB4 GNE GOLGA4 GOLM1 GOLPH3L GOT1 GP9 GPAM GPD1L GPD2 GPR180 GPRASP3 GRAMD2B GRHL1 GRHL2 GRPEL2 GTF2A1 GTF2I GTPBP1 GXYLT2 H2BC12 HAPLN1 HAPSTR1 HAX1 HDAC8 HDX HECTD1 HEPH HERPUD2 HEY2 HEYL HIF1A HIPK3 HMGB3 HNMT HNRNPD HNRNPH1 HNRNPK HPS4 HPS5 HS3ST3B1 HS3ST4 HSD17B4 HSDL2 HSPA1A IBTK ICAM1 IER5L IFI27 IFI44 IFI44L IFIT1 IFIT5 IFITM3 IGFBP5 IGSF1 IKZF4 IL12A IL1B ING3 INPPL1 INSYN2A INTS2 IQCH IQGAP1 IRAK1 IRAK1BP1 IRAK2 IREB2 IRF5 ISCU ITCH ITGB2 ITGB8 ITGBL1 ITPRID2 ITSN2 IVNS1ABP JADE1 JADE3 JAG1 JAZF1 JMY JPH1 JRK KBTBD2 KBTBD6 KBTBD7 KCNH8 KCNJ16 KCNMB2 KCNT2 KCTD18 KCTD3 KDM1B KDM2A KDM2B KDM5B KDM7A KHDC1 KIF22 KIF24 KIF6 KIF9 KIFAP3 KIR2DL4 KIT KL KLF3 KLF5 KLF6 KLF7 KLF9 KLHL15 KLHL24 KLHL27 KLHL3 KLHL4 KLHL8 KLK10 KNL1 KRIT1 KRT80 LAMP2 LANCL1 LANCL3 LARP6 LARS1 LATS1 LCOR LCORL LDAH LDB3 LEPR LFNG LGR6 LIFR LIMCH1 LIN7C LMBR1 LMO2 LNPK LNX1 LONRF2 LPA LPGAT1 LPIN1 LRAT LRCH1 LRP2 LRP6 LRRC18 LRRC66 LRRC8B LRRFIP1 LRRIQ3 LRRTM2 LRRTM3 LTB LTBP1 LTV1 LUM LY75 LYPLAL1 LYRM7 LZTFL1 MAB21L4 MAGEE1 MAGEH1 MALT1 MAP3K1 MAP3K2 MAPDA MAPK10 MARCHF5 MARCHF6 MARCKS MARK1 MATN2 MBLAC2 MBNL1 MCM10 MCPH1 MCTP2 MDM4 MED20 MED28 MEF2A MEF2C MEGF9 MEIS1 METTL9 MGA MGAT4A MIB1 MICALL1 MINDY2 MKNK2 MLLT1 MMP16 MMP2 MMP9 MMRN2 MOAP1 MON2 MORC1 MORC3 MOXD1 MPHOSPH6 MPRIP MRAP2 MRI1 MRPL10 MRPL9 MRPS10 MRS2 MS4A1 MSH2 MSH6 MSTN MSTO1 MTAP MTHFD2 MTMR12 MTMR6 MTMR9 MTRF1 MTUS2 MUC1 MYC MYCBP2 MYEF2 MYO1B MYO1H MYO5B MYO9A MYORG N4BP2L1 NAA30 NAP1L5 NAV2 NBEA NCAPD3 NCAPG NCOA2 NCOA3 NCSTN NEGR1 NEK1 NEK11 NEK7 NELL2 NETO2 NFE2 NFIB NFKB1 NHLH2 NIPAL2 NIPBL NIPSNAP2 NKIRAS1 NKTR NLRC5 NMI NOP14 NOVA1 NOX4 NPAS3 NPL NR2C2 NRAS NRL NRSN1 NSD2 NSD3 NSUN2 NT5C2 NT5E NTF3 NTRK2 NUBPL NUDT19 NUFIP2 NUMB NUP42 OASL OGN OLFM3 OLFML2A OLR1 OPALIN OSBPL1A OSBPL3 P2RY13 PA2G4 PABPC5 PAG1 PAICS PAK3 PALLD PALS1 PAQR5 PAQR9 PARP9 PBLD PBRM1 PBX1 PCBP1 PCBP2 PCDH1 PCDHA9 PCLO PCM1 PCSK6 PDAP1 PDCD4 PDE7A PDGFD PDGFRA PDIK1L PDLIM1 PDLIM5 PDS5A PDZD2 PELI1 PER3 PEX5L PFKFB2 PFKM PFN2 PGRMC2 PHF14 PHF20 PHF20L1 PHIP PHKB PHTF1 PHTF2 PHYHIPL PIAS3 PID1 PIGN PIGX PIK3C2A PIK3R1 PIKFYVE PITX2 PJA2 PKNOX1 PLAG1 PLAGL1 PLAT PLEKHA1 PLEKHA4 PLEKHG7 PLGLB2 PLPP1 PLSCR4 PM20D2 PMAIP1 PNMA2 PNMA8A PNPO PNRC2 POLE2 POLR3B POP1 PPARA PPFIA4 PPIP5K1 PPM1L PPP1R11 PPP1R1C PPP1R3A PPP1R3B PPP1R3D PPP4R1 PREPL PRICKLE2 PRKAB2 PRKCE PRKCI PRKCSH PRKD2 PRKN PRMT3 PRR15 PRR5L PRRC1 PRRG4 PRTFDC1 PSMC6 PSMF1 PSRC1 PTAR1 PTCHD1 PTEN PTGER3 PTGFR PTGFRN PTGR3 PTGS2 PTK2 PTPN1 PTPN14 PTPN20 PTPN3 PTPN9 PTPRA PTPRE PTPRG PTX3 PUM1 PURA PYM1 RAB11FIP2 RAB22A RAB6A RAB6C RAB8B RABGAP1 RABL3 RAD21 RAD51AP1 RAI14 RALGPS2 RANBP3L RAPGEF6 RAPH1 RASGRP1 RASGRP3 RASSF5 RASSF6 RASSF8 RASSF9 RAVER2 RBM11 RBPJ RCCD1 RCHY1 RCOR3 RDH11 RECK RECQL5 REEP1 REEP5 REPS1 RETSAT REV1 REV3L RFFL RFX7 RGPD1 RGPD4 RGPD5 RGPD6 RGS18 RHEX RHOB RHOBTB3 RHOQ RIC8B RIGI RIOK2 RIT1 RMND5A RNASE4 RNASEL RNF10 RNF103 RNF11 RNF135 RNF144A RNF180 RNF26 RNF38 RNF6 RNF8 ROCK1 RP2 RPA2 RPGRIP1L RPL34 RPRD1A RPS6KA3 RRAGC RSAD2 RSF1 RSPRY1 RTF1 RTKN2 RTN4 RUNDC3A RUNDC3B S100A10 SACM1L SALL3 SAMD5 SAMD9 SAR1A SARAF SASH1 SATB1 SCML2 SCRN1 SCYL3 SDCBP SDCBP2 SEC23IP SEC63 SEMA4F SEMA5A SEPTIN10 SERAC1 SERPINB5 SERPINI1 SESN1 SESN3 SETD2 SEZ6 SFXN2 SGCB SGK3 SH3BGR SH3GL2 SH3YL1 SIAH2 SIX4 SKI SKIL SKP2 SLAIN2 SLC10A3 SLC11A1 SLC12A6 SLC16A10 SLC16A14 SLC17A5 SLC19A3 SLC1A1 SLC1A5 SLC22A15 SLC25A14 SLC25A27 SLC26A2 SLC2A1 SLC2A4RG SLC30A10 SLC31A1 SLC35F5 SLC38A7 SLC39A1 SLC45A2 SLC5A3 SLC5A7 SLC6A15 SLC8A3 SLC9A7 SLK SLMAP SMAD4 SMAD7 SMARCA4 SMARCD1 SMC1A SMC1B SMC5 SMNDC1 SMURF2 SNRK SNRNP27 SNRNP48 SNTG2 SNX13 SNX30 SOCS5 SORT1 SOS2 SOX2 SOX5 SP100 SP8 SPATS2L SPCS1 SPDYA SPEF2 SPG11 SPIN1 SPIN4 SPNS1 SPOP SPOPL SPRY1 SPRY2 SPTLC3 SRD5A2 SRI SRL SRP72 SRPK2 SRPRB SRRM5 ST13 ST3GAL6 ST6GAL1 ST7L STAG2 STAT3 STC1 STIL STK3 STK38L STON2 STRBP STRN STXBP5 SUMF1 SUZ12 SVIL SYNE2 SYNGAP1 SYNJ2 SYNPR SYT12 SYT9 TACC1 TAF1 TAF5 TAGAP TANC2 TARP TAT TBC1D2 TBC1D20 TBL1XR1 TBP TBX18 TBX2 TC2N TCF21 TCF7L2 TDRKH TESK2 TESMIN TET1 TET2 TEX12 TGFB1 TGFBI TGFBR1 TGFBR3 TGIF1 TGM4 THAP5 THBS1 THOC2 THPO TIAM1 TIE1 TIMM17B TIMP3 TLCD4 TLR2 TLR4 TM9SF3 TMED10 TMEM100 TMEM18 TMEM184C TMEM185B TMEM209 TMEM39A TMEM68 TMEM80 TMSB15A TMT1A TMTC2 TMX1 TMX3 TMX4 TNFAIP3 TNFAIP8 TNFRSF10B TNFRSF11B TNPO1 TNRC6B TNS3 TOP2A TOPORS TOR1A TOR1AIP2 TOX TP53 TP53BP2 TP63 TPD52 TPK1 TPM1 TPRG1L TRAF6 TRAK2 TRAPPC2 TRERF1 TRIM14 TRIM2 TRIM22 TRIM33 TRIM36 TRIM37 TRIM38 TRIM5 TRIM59 TRIM9 TRMT6 TRUB1 TSC1 TSHZ3 TSN TSNAX TSPAN2 TSPO TTC33 TTC39A TTF2 TTPA TUBD1 TUBGCP5 TYW3 UBE2D1 UBE2D3 UBE2NL UBR3 UBR5 UBXN4 UGGT1 UHRF1 UMPS UPK1B UPP2 USP3 USP32 USP34 USP38 USP47 USP48 USP53 USP7 UTRN VASN VBP1 VCL VIM VPS13A VPS26A VPS36 VPS41 VPS54 VSNL1 WAS WDR47 WDR7 WDR89 WFS1 WNK1 WNK3 WNT3 WNT5A WSB1 WWC2 WWOX XCL1 XKR3 XKR6 XKR9 XRN1 YES1 YLPM1 YME1L1 YOD1 ZBTB2 ZBTB20 ZBTB32 ZBTB38 ZBTB44 ZBTB47 ZC3H12B ZC3H8 ZCCHC3 ZDHHC13 ZDHHC2 ZDHHC7 ZFP1 ZFP36L2 ZFPM2 ZFYVE16 ZGRF1 ZMYM2 ZNF10 ZNF100 ZNF117 ZNF136 ZNF138 ZNF142 ZNF189 ZNF200 ZNF207 ZNF217 ZNF229 ZNF253 ZNF257 ZNF275 ZNF280D ZNF286A ZNF292 ZNF32 ZNF326 ZNF331 ZNF35 ZNF354B ZNF365 ZNF367 ZNF385B ZNF417 ZNF431 ZNF436 ZNF438 ZNF461 ZNF483 ZNF493 ZNF506 ZNF527 ZNF532 ZNF540 ZNF552 ZNF558 ZNF576 ZNF586 ZNF587 ZNF592 ZNF626 ZNF649 ZNF662 ZNF667 ZNF680 ZNF689 ZNF704 ZNF708 ZNF761 ZNF765 ZNF813 ZNF839 ZNF841 ZNF860 ZNF880 ZNHIT6 ZNRF2 ZRANB1 ZSWIM6 ZYG11B
